Paper: PMC8438088
Source: Rummagene, which extracts columns of genes from supplementary tables. Genes are given as human symbols even where the study used another organism, and not in the table's order.

Column: 41598_2021_97175_MOESM4_ESM.xlsx-List_DEP_PQ_100-Protein
Caption: proteins were differentially expressed for PQ at 100 µM (Fig. 1b and Supplementary Table **S3**)  Supplementary Table S3
Genes (418): NES NDUFS3 BST2 CDH13 MCM5 HMGCL BACC1 PNPO NAGLU NDUFA5 SQOR LPCAT2 MINPP1 AMDHD2 THBS1 TMT1A DGLUCY EFEMP1 ZNF185 LAMA4 CHID1 ATP2B1 SUN1 SYNPO ACO2 SGSH ARSB DNASE2 NDUFS1 ACLY CRAT SERPINB9 SRPRA IGFBP7 HSP90AB1 AARSD1 DNAJC7 NUP50 LRRFIP1 NDUFA9 STOM ELMO1 PCNA SLC17A5 RFC4 HEXA TELO2 CCN2 NDRG3 SPNS1 CLU MAT2A NDUFS2 NXN VWA5A CALU ITPR2 BCCIP JPT1 TOM1 DECR1 WLS HADHA DUT DDX47 MGLL DDX56 FDPS IDH2 SNCA CSDE1 WDR75 GFPT1 NCAPG DDX21 FAR1 LTA4H ERP44 LAMP1 FASN CAVIN2 NIPSNAP1 GMDS MCM2 CIAPIN1 UTP6 HTRA1 CD44 NDUFA2 HNRNPUL2 ALDH6A1 ENDOD1 GINS4 PDXDC1 MCM3 PLBD2 HLA-B ABLIM1 KPNB1 NRCAM KIRREL1 ARVCF EHD2 GSN FUNDC2 MCM7 PCYOX1 NAXE AKR7A2 IVD NAA10 CPT1A TOMM34 H6PD AARS1 MYH10 PDIA5 SMC4 TRIP13 MTHFD1L GLG1 ACP2 HSD17B4 LAMB1 PSAT1 EIF5A MT2A TMSB4X CAVIN3 MAN2B1 NAGK TBC1D9B CBR1 SFXN3 TYMS ABCF2 KCTD12 PON2 POLD1 TST ANP32A GBA1 PTGFRN DOCK4 DPP7 AKR1A1 MVD NT5E RBM3 HSDL1 ALDH1A1 TTC4 EIF4A1 TTI1 SRPK1 AXL DOHH RDH11 RNASEH2A ITPR1 HSPA8 FEN1 PDCD4 SPARC STK38L SLC12A9 ANXA4 EPS15L1 ETFA SCARB2 GEMIN5 TPP1 MVK PLOD3 ACACA COL18A1 SAMHD1 WDR3 DNAJC9 TKFC STAT1 RHOT1 NID1 EPHX1 KPNA2 FBN1 DHCR7 DNMT1 AP2A2 BASP1 LARP4 HSPH1 SUMF1 SDHA CTSC UBL5 NIPSNAP2 WDR55 PPAT NDUFS8 MAP1B PLD3 ACSL4 PIK3C2A P4HB NCAPD2 NAGA CNOT12 STARD13 CDK1 ACSL3 PLOD2 GRN ITGA6 TMPO P2RX4 TDP1 HAT1 HADHB DYSF PEX11B TGM2 EIF3A FN1 P3H4 LAMC1 HEXB AKAP12 COL4A2 PHGDH CTSZ NUDC LIMCH1 TGFB1I1 EPHA2 TCIRG1 EIF1AX EML3 HIBADH NME3 MAD2L1 CAPZA2 ABCA3 HP1BP3 NDUFV2 TES THEM6 JAK1 SDHB NRDC NDUFV1 PIEZO1 TXNDC5 HSPB1 PRCP ECH1 SPC24 NPC2 FKBP9 PGLS TMEM205 AHNAK ACO1 CIP2A SOD2 ARAP3 MCM4 LAP3 NHERF1 MSH6 AACS HMGCS1 SERPINB6 AP5Z1 PPP3CA GLB1 EOGT SLC12A2 LAMTOR1 PEPD PLSCR3 TSPAN3 CYB5R1 HEATR1 NDUFS7 PRXL2A LIMS1 MROH1 CTSB LDHA HSPG2 IPO5 CSNK1A1 FADS2 GATD3 POFUT4 GINS3 HLA-A DRG1 SH3BGRL DDAH2 AASS MCAM HSP90AA1 DOCK1 ABCE1 PDPR MCM6 TMEM65 ASNS CAMK2D ATP1B1 S100A13 PSMB8 UGGT2 IDI1 NPEPL1 PNP UAP1 CACYBP RCN1 MRTO4 ALDH4A1 ADA DHCR24 MAP1A NDRG4 ERMP1 NDRG1 ITFG1 TTC38 BKGD USO1 AKR1C1 NDUFS4 WBP2 GATD1 TUBB4B CCN1 RRP15 CHORDC1 LGALS9 ABCC4 SMC2 BDH2 NNT FBN2 AARS2 GEMIN4 TAPBP DDX20 TUBB6 HOMER3 ALCAM AK3 PLA2G15 GNS PXDN SOAT1 MCCC1 ACOT1 KIFBP LEMD2 GSTK1 SELENBP1 UTP20 CAT UHRF1 SLC44A2 ALDH2 LSS FCGRT WFS1 CYP51A1 ARHGAP18 PML PSAP RRM1 RAC2 ETFB PAPSS1 NUDT4 PA2G4 CTSA GUSB CTSD CDH2 STUB1 PLEKHO2 POGLUT1 LTBP2 JUP GAA MMP2 TCAF1 AGRN RFTN1 SLC44A1 BYSL FDFT1 ACADVL BGN TAGLN2 ACSF2 WARS1 NEK9 GAPDH BZW1 ADI1 RFC2 CMBL ACAT2 RALB PLP2 MOGS EIF5 IPO4 ERAP1

Column: 41598_2021_97175_MOESM2_ESM.xlsx-List_DEP_PQ_1-Protein
Caption: exposed to PQ at 1 µM versus untreated control (Fig. 1b and Supplementary Table **S1**)  Supplementary Table S1
Genes (6): KRT1 CLU KRT10 JUP VPS39 CD99

Column: 41598_2021_97175_MOESM3_ESM.xlsx-List_DEP_PQ_10-Protein
Caption: proteins were modified by PQ concentration at 10 µM (Fig. 1b and Supplementary Table **S2**)  Supplementary Table S2
Genes (65): SELENBP1 TKFC ACP2 CLU FADS2 HMGCS1 PRIM2 ALDH6A1 CYP51A1 TMEM59 PTX3 LIMCH1 PDCD4 PSAP IQGAP3 LGALS9 CAVIN2 PRCP SPC24 MVD CCN2 FASN EFEMP1 AGRN PTGFRN GRN ACAT2 MSMO1 ABLIM1 DPP7 DUT CTSD MGST1 COL18A1 FAR1 NSUN2 ACSL3 MAN2B1 ITGA6 GAA HTRA1 SLC44A2 KCTD12 FBN1 CDH13 DNASE2 GUSB FCGRT DHCR24 LTA4H LAMA5 ALDH1A1 THBS1 IDI1 SCARB2 STAT1 NT5E ARSB HEXA MYH10 NDRG4 NID1 FN1 TPP1 DHCR7
